Paper: PMC10201602
Source: Rummagene, which extracts columns of genes from supplementary tables. Genes are given as human symbols even where the study used another organism, and not in the table's order.

Column: mmc1.doc-0-Marker
Caption: Multimedia component 1
Genes (24): CD163, CD19, CD1C, CD27, CD4, CD79A, CD80, CD8A, CD8B, CEACAM8, FCGR1A, FUT4, HLA-DPA1, HLA-DPB1, HLA-DQB1, HLA-DRA, IL3RA, IL6, IRF5, MRC1, MS4A4A, NRP1, THBD, VSIG4
